Source: Rummagene, which extracts columns of genes from supplementary tables. Genes are given as human symbols even where the study used another organism, and not in the table's order.

Genes (30): ATP5IF1 CHCHD5 COX4I1 COX6A1 CSTB CYCS DNAJC19 EIF1 ELOC FKBP1A H3C10 HSP90AB1 HSPE1 KGD4 MAPRE1 MIF MPC2 MYCBP NDUFB3 PHF5A PSMG3 PSMG4 RPL30 S100A12 SPCS1 TIMM8A TUBB4B TYROBP VAMP8 VMA21
Column: TEMI_A_2574305_SM1167.docx-0-Gene_name

Genes (27): ATP6V1F BLOC1S1 CNIH4 FABP3 FABP4 FABP5 LAMTOR2 LAMTOR3 LGALS1 MICOS13 MMGT1 MT-ND3 NDUFA11 NDUFA5 NDUFS6 PCDH7 PFN1 RAB1A RAB7A RIDA RPA3 RPS12 SCN2A SF3B6 SRXN1 SUPT4H1 UQCRB
Column: TEMI_A_2574305_SM1167.docx-1-Gene_name

Paper: PMC12570237
